Paper: PMC4243390
Source: Rummagene, which extracts columns of genes from supplementary tables. Genes are given as human symbols even where the study used another organism, and not in the table's order.

Column: 13039_2014_Article_77.nxml--Unnamed_0
Caption: Table **2**  An assembly of genes deleted in the present patient according to the Online Mendelian Inheritance in Man (OMIM) annotationFLRT2C14orf4SPTLC2ESRRBNRXN3GPR65TGFB3TTLL5TTC8FOXN3ISM2KCNK10POMT2DIO2GALCGSTZ1ALKBH1NGBTSHRSPATA7SEL1L
Genes (21): ALKBH1, DIO2, ESRRB, FLRT2, FOXN3, GALC, GPR65, GSTZ1, IRF2BPL, ISM2, KCNK10, NGB, NRXN3, POMT2, SEL1L, SPATA7, SPTLC2, TGFB3, TSHR, TTC8, TTLL5
